Paper: PMC6670010
Source: Rummagene, which extracts columns of genes from supplementary tables. Genes are given as human symbols even where the study used another organism, and not in the table's order.

Column: MOL2-13-1684-s002.xls-Supplementary_Table_2-Unnamed_5
Caption: were identified in more than one patient sample (THADA and TPRXL; Fig. 1A, Tables **[Link]**)  Table S2. Nonsynonymous somatic mutations identified in SPNs using whole‐exome sequencing  Click here for additional data file
Genes (172): A2M, ABCA8, ABCG5, ACOT1, ADAD2, ADAM30, ADGRB3, AFAP1L2, AGPS, AHR, AKAP13, AKT1, AMT, ARHGAP21, ASCC3, ASTN2, ATP2B2, ATPAF2, ATXN1, BAZ2B, BCAS2, BCR, BDP1, BMP8B, BRD4, BRINP2, BTK, C10orf90, C6orf118, CASZ1, CDR2, CDRT15L2, CDT1, CEACAM5, CELSR2, CES3, CFAP100, CFAP221, CIT, COL9A2, CR1, CRCT1, CRTAM, CRYBG3, CTNNB1, DBF4B, DCHS2, DDX43, DIDO1, DMBT1, DNAH11, DNAH2, DNAH6, DNAI1, DOCK2, DPYSL5, DSCAM, EEF2, EIF3A, EMC1, EPHA4, ESPN, EXD3, FAT3, FBN3, FIG4, FIGN, FKTN, FLNA, FNDC1, GAA, GAL3ST3, GAS2L2, GBP4, GHRH, GINS2, GK2, GNAS, GPR37, GUCY1A2, HIPK2, HNF4A, HNRNPUL1, HPF1, HPN, HS6ST3, INF2, INO80, IRS4, JMY, KCNK13, KCTD15, KDM6A, KIAA1217, KIAA1549L, KRTAP4-16, LARP4B, LGR5, LILRA1, LMO1, LRIT1, LRP4, MATK, MBTPS1, METTL2B, MEX3C, MICAL2, MID2, MPP4, MRPL23, MUC5B, NELL2, NKX6-2, NOS1, NPAS4, NSMAF, OR10T2, OR13C9, OR1C1, OR1J4, OTOP1, OTUD4, OVGP1, PCMTD1, PDYN, PDZRN4, PHOSPHO1, PIEZO1, PLB1, PPP1R13B, PPP1R9A, PREX1, RAD1, RAI1, RELN, RUSF1, SC5D, SH2D7, SLC1A6, SLCO6A1, SMARCA2, SNTG1, SOHLH1, SPECC1, SPINT2, ST8SIA1, STARD6, STUM, SVEP1, TACC2, TAOK3, TBC1D10B, THADA, TKT, TLR1, TMEM255B, TONSL, TP63, TRIM77, TRPS1, TTF2, UNC13D, VPS35, WDR12, WDR72, WNT3, WNT7B, ZFYVE19, ZNF473, ZNF491, ZNF692, ZNF844

Column: MOL2-13-1684-s004.xls-Supplementary_Table_4-Unnamed_1
Caption: Table S4. Probes differentially methylation between SPN samples (this study) and ENCODE samples of epithelial origin  Click here for additional data file
Genes (1731): AARSD1, AASS, ABCB5, ABCC1, ABHD5, ABI1, ABLIM1, ABR, ABTB2, ABTB3, ACACB, ACADL, ACBD6, ACMSD, ACOT6, ACOT7, ACSM6, ACSS3, ACTBL2, ACTR3C, ACTR6, ACVR1, ACVR1B, ADAD1, ADAM12, ADAM20, ADAM21, ADAM29, ADAM32, ADAM33, ADAMTS12, ADAMTS17, ADAMTS18, ADAMTS19, ADAR, ADARB1, ADARB2, ADCY2, ADD2, ADD3, ADGRD1, ADGRF1, ADGRG1, ADGRL3, ADHFE1, ADK, ADPRHL1, ADTRP, AFAP1L2, AFF3, AFG2A, AFTPH, AGAP1, AGBL1, AGBL3, AGGF1, AGO2, AGPAT1, AGTR1, AHDC1, AHRR, AJAP1, AK1, AK8, AKAP13, AKAP6, AKNA, AKR1C2, AKR7A3, AKT2, ALB, ALCAM, ALDH3B1, ALDH4A1, ALK, ALLC, ALPI, AMBN, AMOTL2, AMTN, AMZ1, ANAPC13, ANKK1, ANKMY1, ANKRD11, ANKRD12, ANKRD36, ANKRD40CL, ANKRD44, ANKRD6, ANO6, ANTXR2, ANXA1, AOAH, AOPEP, AP1G2, AP1S3, AP2B1, APBB2, APCDD1, APOBEC3H, APOF, ARAP2, ARC, ARF1, ARFRP1, ARGFX, ARHGAP10, ARHGAP12, ARHGAP15, ARHGAP21, ARHGAP26, ARHGAP32, ARHGAP40, ARHGEF10, ARHGEF12, ARHGEF28, ARHGEF3, ARID1B, ARID5A, ARID5B, ARL13B, ARL15, ARL16, ARL6IP6, ARSB, ARSK, ASAH2, ASAP1, ASAP2, ASB15, ASB2, ASCC3, ASH1L, ASIC2, ASIP, ASRGL1, ATAD3C, ATE1, ATF2, ATF7IP, ATF7IP2, ATG2B, ATG7, ATM, ATOH8, ATP2C2, ATP6V0A4, ATP6V0E2, ATP8A1, ATP8A2, ATP9A, ATRNL1, AXIN2, B3GALT1, BABAM2, BACH2, BAHCC1, BAIAP2, BANP, BBS9, BCAS3, BCAT1, BCDIN3D, BCKDHB, BCL11A, BCL9, BCL9L, BICC1, BICRAL, BMAL2, BMPER, BNC1, BNIP5, BRINP2, BRIP1, BRSK2, BSN, BSPH1, BTBD19, BTBD8, BTBD9, BTG4, BTLA, BTN3A2, BUB1, BUB3, C10orf90, C1D, C1GALT1, C1QTNF1, C1QTNF6, C1QTNF7, C1orf159, C1orf21, C1orf56, C2CD4B, C3orf52, C4orf17, C6orf163, C8orf58, CA1, CA4, CABS1, CACNA1C, CACNA1E, CACNA1G, CACNA1I, CACNA2D3, CACNB1, CACNB4, CADM1, CAGE1, CALHM4, CALN1, CALU, CAMK1, CAMK1D, CAMK2D, CAMKMT, CAMTA1, CAPN2, CAPN9, CAPZA2, CAPZB, CARD11, CARF, CARNS1, CARS1, CASP1, CASP4, CATSPERB, CAV1, CBFB, CBY2, CCDC149, CCDC40, CCDC50, CCDC57, CCDC69, CCDC85C, CCDC88A, CCDC88C, CCDC89, CCL26, CCN1, CCND3, CCNDBP1, CCNG1, CCNY, CCR1, CCR2, CCR3, CCR4, CCR6, CCSER1, CCSER2, CCT6B, CD2, CD200R1L, CD247, CD300LB, CD3G, CD44, CD74, CDC27, CDC73, CDH19, CDH22, CDH4, CDH9, CDIN1, CDK18, CDK6, CDKAL1, CDKL1, CELF1, CELSR1, CELSR3, CENPE, CEP43, CEP44, CEP85L, CERKL, CERS6, CFAP20DC, CFAP54, CFAP61, CFAP77, CFDP1, CGN, CGRRF1, CHCHD6, CHD2, CHD9, CHL1, CHLSN, CHMP7, CHN1, CHST11, CHST4, CHTF18, CIITA, CIMAP3, CIT, CLASP1, CLASP2, CLCN1, CLDN25, CLEC5A, CLIC1, CLSTN1, CLSTN2, CLYBL, CMIP, CMSS1, CMTM1, CMTM7, CMTM8, CMTR2, CNBD2, CNGA1, CNOT2, CNTN1, CNTN4, COA1, COG3, COL14A1, COL1A1, COL1A2, COL20A1, COL22A1, COL23A1, COL28A1, COL4A1, COL4A2, COL6A3, COLGALT2, COMT, CORO1C, COTL1, COX11, COX18, COX8C, CPD, CPEB1, CPEB2, CPED1, CPLANE1, CPLX4, CPN1, CPSF6, CPVL, CRACR2A, CRACR2B, CREB3L2, CREBBP, CRIM1, CRLS1, CRYGB, CRYGC, CRYGD, CRYGS, CRYL1, CSF2, CSF2RB, CSGALNACT1, CSGALNACT2, CSMD1, CSMD3, CSN1S1, CSN2, CSNK1A1, CSNK1G3, CSNK2A3, CSPP1, CSRNP3, CST8, CSTF1, CSTF3, CTBP2, CTNNA2, CTPS1, CTRB2, CTSO, CTSZ, CTXN3, CUX1, CXCR1, CXCR2, CXCR6, CYB5R4, CYBRD1, CYFIP2, CYP2B6, CYP4F12, CYP4F3, CYRIA, CYSTM1, CYYR1, DAAM1, DAPK2, DCLK2, DCUN1D3, DDAH1, DDR1, DDX10, DDX5, DEFA4, DEFA5, DEFA6, DENND1C, DENND4C, DENND5B, DHCR7, DHRS3, DHX33, DHX58, DIAPH3, DICER1, DIP2C, DISC1, DKK3, DKK4, DLEC1, DLG2, DLGAP2, DLGAP4, DMP1, DMXL1, DNAH12, DNAH2, DNAH6, DNAH8, DNAJB12, DNAJC1, DNAJC10, DNAJC13, DNAJC15, DNAJC17, DNM3, DNMT3A, DNTT, DOCK1, DOCK7, DORIP1, DPH6, DPP10, DPP6, DPT, DPYS, DRAXIN, DRC9, DSC2, DSG4, DSPP, DST, DTHD1, DTNA, DTWD2, DUS3L, DUS4L, DYDC1, DYRK1A, DYRK2, DZIP1, EBAG9, EBF2, ECEL1, EDAR, EDC3, EDN2, EEPD1, EFCAB3, EFNB2, EHD1, EIF4G1, ELAPOR2, ELK3, ELMO1, ELOVL7, EMB, EML2, EML4, EMP1, EMSY, ENO1, ENOX1, ENPP2, ENPP4, ENPP6, ENTPD4, ENTPD6, EP400, EPB41, EPB41L4A, EPB41L4B, EPHA2, EPHA7, EPHX4, EPS15, ERAP2, ERC1, ERC2, ERGIC1, ERGIC2, ERICH3, ERVFRD-1, ESCO2, ESR2, ESRP1, ESRP2, ESRRG, ESYT3, ETS1, ETV3, EVC, EVX1, EXOC2, EXOC5, EXOC6, EXT1, EXTL3, EYS, EZH2, F10, F2R, FAF1, FAF2, FAM110A, FAM124A, FAM135B, FAM13A, FAM161A, FAM163A, FAM169A, FAM174A, FAM20C, FAM47E, FANCC, FANK1, FARP1, FAT2, FBH1, FBRSL1, FBXL13, FBXL14, FBXL17, FBXL18, FBXO15, FBXO21, FBXO31, FCN3, FDCSP, FER, FER1L6, FERMT1, FERMT2, FGA, FGF1, FGF14, FGF7, FGFR1OP2, FGFR2, FGG, FGGY, FGR, FHIT, FIP1L1, FKBP2, FLNB, FLT3, FLVCR1, FMN1, FNDC3B, FOLR2, FOXK1, FOXN3, FOXO1, FOXP1, FOXP4, FRAS1, FRMD4A, FRMD6, FRYL, FSTL4, FTO, FUCA2, FURIN, FUT2, FXR1, FYN, FZD3, FZD9, FZR1, G3BP1, GAB2, GABRA6, GALE, GALNT10, GALNT18, GALNT2, GALNT7, GALNTL6, GATAD2B, GATB, GBP3, GBP5, GCLC, GCNT2, GIT2, GJA5, GJC2, GJD3, GLB1L2, GLB1L3, GLIS1, GLUL, GLYATL3, GMDS, GNAL, GNB4, GNG12, GOLGA8B, GOLT1A, GPBP1L1, GPC6, GPHN, GPR12, GPR15, GPR55, GPR63, GPX5, GPX6, GRAP2, GRB10, GRB7, GRHL2, GRIK4, GRIN2A, GRIP1, GRK4, GRK7, GRM3, GRM6, GRM7, GRM8, GSDMA, GSDMC, GSDMD, GSTO2, GSX2, GTF2I, GYG1, GZMB, H2AZ2, H2BC3, HACD1, HAND2, HAPLN1, HCFC1R1, HDAC4, HDGFL1, HDLBP, HECTD1, HECTD4, HELZ, HERC2, HERPUD2, HGSNAT, HIBADH, HIBCH, HIPK2, HIVEP3, HKDC1, HLA-DOB, HLA-G, HMCN1, HMGA1, HMGA2, HMGCS2, HMOX2, HNF1B, HORMAD1, HOXC4, HOXD9, HPCAL1, HPR, HPS3, HPSE2, HRH2, HRNR, HS3ST1, HSBP1L1, HSD11B1, HSD17B8, HSPA12A, HTN3, HTR7, HYI, IDUA, IFT140, IFT43, IFT80, IGDCC4, IGF1R, IGF2BP2, IGF2BP3, IGF2R, IGFBP4, IGFL2, IGSF21, IGSF9B, IKZF4, IL11RA, IL15, IL17D, IL23R, IL33R, IL36A, IL37, IMMP2L, IMPG2, INPP5A, INSIG1, IPO11, IQCE, IQCH, IQGAP2, IQUB, IRF4, IRX2, ISL2, ITGA3, ITGA6, ITPKB, ITPR1, ITPR2, JADE1, JAKMIP1, JAML, JAZF1, JPH1, JPH2, KANK2, KANSL1, KAT2B, KBTBD11, KBTBD8, KCNAB2, KCNH2, KCNH8, KCNJ3, KCNJ5, KCNK2, KCNK5, KCNMB2, KCNMB4, KCNQ1, KCNU1, KCNV1, KCTD14, KCTD16, KCTD3, KDM1A, KDM3A, KIAA0513, KIAA0825, KIAA1671, KIF13B, KIF1B, KIF21A, KIF26B, KIF5C, KIFC2, KIN, KIRREL1, KL, KLF16, KLF7, KLHL20, KLHL29, KLHL3, KLHL35, KLHL6, KLRG1, KNDC1, KRAS, KRT7, KRT80, KRTAP10-2, KSR1, L3MBTL1, LALBA, LAMA4, LAMB1, LAMC1, LAMP5, LANCL2, LAPTM5, LBR, LCLAT1, LCP1, LDB1, LDHA, LDLRAD3, LELP1, LEMD1, LEMD2, LEP, LEPR, LGMN, LHPP, LIMD1, LIN28B, LIN9, LINGO4, LIPA, LMF1, LMTK2, LMX1A, LNX1, LPCAT1, LPO, LPP, LRBA, LRFN2, LRGUK, LRIT3, LRP12, LRP1B, LRP2, LRRC17, LRRC2, LRRC36, LRRC37B, LRRC43, LRRC4C, LRRC66, LRRFIP2, LRRN1, LRRN4, LRRN4CL, LSAMP, LSMEM1, LTO1, LXN, LY6K, LYG2, LYRM1, LYSMD3, LYZL1, MACROD2, MACROH2A1, MAD1L1, MAEL, MAL2, MAMDC2, MAML2, MAN2A1, MAP1LC3B2, MAP2, MAP2K6, MAP3K4, MAP3K9, MAP4K4, MAPK4, MAPK6, MAPKAPK2, MAPRE2, MAPRE3, MATK, MB21D2, MBNL1, MBNL2, MBOAT1, MBP, MCC, MCF2L2, MCPH1, MCRIP1, MCTP2, ME3, MEGF11, MEIS2, METAP1D, METTL15, MFAP5, MGARP, MGAT4C, MGAT5, MGMT, MIER1, MIGA1, MITF, MLLT10, MMP2, MOB1B, MOB3B, MOCS1, MORN1, MPP4, MRGPRF, MROH7, MRPL52, MRTFB, MSH5, MSI2, MSRA, MSRB3, MT1B, MT2A, MTDH, MTHFD2L, MTMR2, MTREX, MTUS2, MTX2, MUC4, MUC7, MUCL1, MVB12B, MX2, MYEF2, MYH10, MYH6, MYLK, MYLK4, MYNN, MYO16, MYO18A, MYO1D, MYO1E, MYO3B, NAA40, NBEAL1, NCALD, NCAPG2, NCBP1, NCKAP1, NCKAP5, NCOR2, NDEL1, NEB, NEBL, NECTIN3, NEDD1, NEDD4, NEDD4L, NEDD9, NEK10, NEK7, NEURL1, NFATC2, NFATC3, NFIB, NFIC, NFIL3, NFKBIA, NHERF2, NIBAN1, NKAIN2, NKAIN3, NKD1, NME8, NMNAT3, NOS2, NOX3, NPAS3, NPC1, NPFFR2, NPHP3, NPR3, NPVF, NR1I2, NR2E1, NR2F1, NR3C2, NR4A2, NRF1, NRL, NRP1, NRP2, NRXN1, NRXN2, NRXN3, NSF, NSMCE2, NSUN3, NT5DC3, NTNG2, NUBPL, NUDCD1, NUDT6, NUMA1, NUP210L, NUP214, NXN, OBSCN, OCIAD2, ODAD2, ODAPH, OGN, OLFM1, OPCML, OPN5, OR12D3, OR1D2, OR2A12, OR2A2, OR2B2, OR2W1, OR4D6, OR52N5, OR5H2, OR5K1, OR5K2, OR5V1, OR6K3, OR7G1, OR8B8, OR8D1, OSBPL10, OSBPL6, OSGIN2, OTUD6B, OXCT1, OXSR1, OXT, P2RX3, P2RY12, PACRG, PANX3, PAPLN, PARD3, PARD3B, PARP10, PARPBP, PATJ, PATL2, PBX1, PBX2, PC, PCARE, PCBP2, PCCA, PCDH15, PCDHA7, PCDHGA4, PCLO, PCNX2, PDE1A, PDE2A, PDE4D, PDE6D, PDE6H, PDE8B, PDE9A, PDGFC, PDZRN3, PEAK1, PERP, PEX11G, PEX14, PFDN1, PFDN2, PFKM, PFKP, PGCKA1, PHF2, PHF20L1, PICALM, PIGG, PIK3CD, PIK3R1, PIM3, PIP4K2C, PIP5K1C, PISD, PITPNC1, PITX2, PKD1, PKHD1, PKHD1L1, PKN2, PLA2G12A, PLA2G2C, PLAA, PLAGL1, PLCH1, PLCL2, PLCZ1, PLD3, PLEC, PLEKHA2, PLEKHA5, PLEKHA7, PLEKHG3, PLEKHH1, PLK4, PLPP1, PLS1, PLXDC2, PLXNA4, PLXNC1, PM20D2, PML, PMP2, PMS1, PNPLA2, POLD3, POR, POTEC, POTEE, POU2F1, POU5F1B, PPFIA3, PPM1L, PPP1R12A, PPP1R12B, PPP1R26, PPP1R9A, PPP2R1B, PPP2R2B, PPP2R2C, PPP2R3A, PPP2R5E, PPP3CA, PPP3CB, PPP4R4, PPP6R3, PPTC7, PRB2, PRB4, PRDM1, PRDM10, PRDM15, PRDM2, PRICKLE1, PRKAG2, PRKAR1B, PRKCA, PRKCE, PRKCQ, PRKCZ, PRKDC, PRKN, PRMT8, PROS1, PROX1, PRR14L, PRR5, PRR5L, PRRX1, PRSS37, PSD3, PSD4, PSMB4, PSMB7, PSPC1, PTCH1, PTCHD4, PTER, PTGR3, PTGS2, PTH, PTH2R, PTK2B, PTPN22, PTPN7, PTPRB, PTPRN2, PXK, PXN, QPRT, QRICH1, QTGAL, QTMAN, R3HDM4, RAB11FIP4, RAB19, RAB3IP, RAB6B, RABGAP1L, RACGAP1, RAD51B, RAD54B, RAI14, RALB, RALYL, RAP2A, RAPGEF1, RAPGEF4, RASAL2, RASGRF2, RASSF1, RASSF3, RASSF8, RB1, RBBP6, RBFOX1, RBFOX2, RBFOX3, RBKS, RBM20, RBM24, RBMS1, RCC2, RDH12, RDX, REEP1, REEP3, RELN, RERGL, REV3L, REX1BD, RFC3, RFFL, RFPL3, RFX4, RGMA, RGS12, RGS17, RGS20, RGS3, RGS8, RGS9, RGSL1, RHOBTB1, RICTOR, RIF1, RIMKLA, RIMS2, RIMS3, RNASE1, RNASE12, RNASE13, RNASE6, RND1, RNF138, RNF187, RNF213, RNF217, RNF220, RNF43, RNFT2, RNLS, ROCK2, RORA, RPGRIP1L, RPH3AL, RPS6KA1, RPTN, RPTOR, RREB1, RRM1, RSAD2, RSBN1L, RSF1, RSPH3, RUFY4, RUNX1, RUNX1T1, RUNX2, RXFP2, S100A10, S100A2, S100A4, S100B, S100P, SACK1F, SACS, SALL3, SAMD11, SAMD12, SAMD14, SAMD4A, SAMD7, SAMTOR, SANBR, SASH1, SBNO2, SBSPON, SCAND3, SCAPER, SCG5, SCN2B, SCNN1A, SDCCAG8, SDK1, SDK2, SEC14L1, SEH1L, SEL1L3, SELE, SEMA3E, SEMA3G, SEMA5B, SEMA6A, SENP6, SETD7, SETDB2, SGCD, SGCE, SGK3, SGMS1, SGO2, SGPP2, SH3BP4, SH3PXD2B, SH3RF3, SH3TC1, SHCBP1L, SHISA6, SHMT2, SHOC1, SHOX2, SHQ1, SHROOM3, SIDT1, SIK2, SIK3, SINHCAF, SIPA1L3, SIRPB2, SIRPD, SKIDA1, SLAIN1, SLAMF1, SLAMF6, SLC10A4, SLC11A1, SLC12A6, SLC12A7, SLC13A2, SLC16A10, SLC16A4, SLC17A2, SLC17A4, SLC18B1, SLC22A11, SLC24A1, SLC24A3, SLC25A18, SLC25A31, SLC26A2, SLC29A2, SLC30A8, SLC35F1, SLC36A1, SLC37A1, SLC39A11, SLC39A8, SLC44A3, SLC44A4, SLC45A2, SLC4A11, SLC4A5, SLC4A7, SLC52A1, SLC5A11, SLC5A7, SLC67A2, SLC7A11, SLC7A14, SLC7A5, SLC8A3, SLC9A3, SLC9C1, SLC9C2, SLCO1B3, SLCO1C1, SLFN12L, SLMAP, SMCHD1, SMCO3, SMG6, SMIM8, SMOC1, SMOC2, SMR3A, SMR3B, SMURF1, SMURF2, SMYD1, SMYD3, SNAP47, SND1, SNPH, SNX10, SNX8, SORBS1, SORBS2, SORBS3, SORCS2, SORCS3, SORL1, SOS1, SOWAHB, SOX5, SOX6, SP100, SPACA3, SPAG17, SPAG6, SPAM1, SPART, SPATA21, SPATA6, SPATS2L, SPG7, SPIC, SPIDR, SPINK13, SPINK6, SPINK9, SPINT2, SPOCK1, SPOP, SPP1, SPRED2, SPRR1A, SPRR1B, SPRR4, SPTBN1, SRCIN1, SRGAP1, SRGAP3, SRPK2, SRSF8, SSU72, SSUH2, SSX2IP, ST14, ST3GAL3, ST6GALNAC3, ST7, STAM, STAP1, STARD10, STARD3, STAT3, STAU2, STIL, STIM1, STK24, STK3, STK32C, STK39, STK40, STMN1, STOML3, STOX2, STRN3, STX2, STXBP5, SUCO, SUFU, SULT1B1, SULT1E1, SULT6B1, SUN1, SUSD4, SVBP, SVIL, SYCP3, SYNCRIP, SYNE1, SYNJ2, SYNRG, SYT11, SYT12, SYT16, SYT7, SYT8, SYTL2, TAB2, TACC1, TACC2, TAF5L, TAFA2, TANC2, TANGO6, TANK, TARS1, TAS1R2, TAS2R10, TAS2R9, TBC1D14, TBC1D16, TBC1D20, TBC1D22A, TBC1D23, TBC1D24, TBC1D2B, TBC1D5, TBCK, TBX1, TBXAS1, TBXT, TC2N, TCF12, TCF7L2, TCHH, TCHHL1, TCP11L2, TDRD1, TEAD1, TELO2, TEN1, TENM2, TENM4, TES, TESPA1, TFB1M, TGFA, TGFB3, TGFBI, THEM6, THSD4, TIMELESS, TINAGL1, TIPARP, TIPE1, TJP1, TLCD5, TLN2, TLR3, TM4SF19, TM9SF3, TMEFF1, TMEM100, TMEM117, TMEM132D, TMEM154, TMEM156, TMEM163, TMEM178A, TMEM182, TMEM220, TMEM229B, TMEM244, TMEM260, TMEM45B, TMEM51, TMEM71, TMOD1, TMOD3, TMPRSS11E, TMTC2, TNFAIP6, TNFRSF10B, TNFRSF19, TNFSF11, TNIP3, TNKS, TNNC1, TNPO1, TNS3, TOMM34, TOP1MT, TOP6BL, TP73, TPD52, TPO, TRAF1, TRAPPC12, TRAPPC3L, TRAPPC9, TREML4, TRIB1, TRIM26, TRIM33, TRIM34, TRIM39, TRIM40, TRIO, TRIP12, TRIP4, TRIQK, TRPM1, TRPV6, TSBP1, TSNARE1, TSPAN12, TSPAN13, TSPO2, TTBK2, TTC14, TTC7B, TTC9, TTLL7, TUBAL3, TUFT1, TULP4, TXK, TXNDC8, UBAC2, UBAP2L, UBE2J1, UBE2K, UBE2O, UBE3C, UBE4B, UBQLNL, UBR3, UBXN10, UCHL1, UCN2, UGT1A10, UGT2A1, UGT2B28, UNC13D, UNC5B, UNC80, USH2A, USP20, USP25, USP33, USP38, USP42, USP43, USP47, USP50, UST, UTRN, UVRAG, UVSSA, UXS1, VARS1, VAT1L, VAV2, VAX2, VCAN, VEPH1, VGLL4, VHL, VIM, VMP1, VOPP1, VPS13B, VPS8, VRK2, VTI1B, VWA2, VWA3B, VWDE, WARS2, WASF2, WDFY1, WDR17, WDR35, WHAMM, WIPF1, WNK1, WNT5A, WNT5B, WNT6, WNT7B, WWOX, WWP1, WWP2, WWTR1, XKR4, XKR6, XRN1, YAP1, YTHDC1, YWHAZ, ZBTB16, ZBTB20, ZBTB22, ZBTB38, ZC3H11A, ZC3H12A, ZC3H13, ZC3H6, ZCCHC14, ZCCHC7, ZCWPW2, ZFAND1, ZFAT, ZFC3H1, ZFHX3, ZFHX4, ZFP36L2, ZFP41, ZFP64, ZFPM1, ZFPM2, ZGRF1, ZHX2, ZIC2, ZIC4, ZMAT3, ZMIZ1, ZMYM2, ZMYM4, ZNF184, ZNF235, ZNF248, ZNF277, ZNF280A, ZNF3, ZNF385B, ZNF410, ZNF423, ZNF438, ZNF445, ZNF45, ZNF469, ZNF529, ZNF608, ZNF611, ZNF648, ZNF652, ZNF672, ZNF714, ZNF735, ZNF789, ZNF793, ZNF827, ZNF835, ZNF837, ZNF90, ZNRF2, ZRANB3, ZSCAN12, ZSWIM6, ZYX, ZZEF1

Column: MOL2-13-1684-s003.xls-Supplementary_Table_3-Supplementary_Table_3_Genes_in_the_Wnt_pathway_assed_by_Nanostring_nCounter; MOL2-13-1684-s003.xls-Supplementary_Table_3-Unnamed_3
Caption: of 240 selected genes using the nCounter platform from Nanostring Technologies, Seattle, WA (Table **S3**)  Table S3. Genes in the Wnt pathway assessed by Nanostring nCounter  Click here for additional data file
Genes (239): ABL2, ACR, ACRBP, AICDA, ALPL, ANKRD1, ANLN, APC, APC2, APEX1, APOBEC1, AREG, ARID3B, ASCL2, ATXN1, AURKA, AXIN1, AXIN2, BAG2, BCL2L1, BCL9, BICC1, BIRC5, BMP1, BMP2, BMP4, BMPR1B, BMPR2, CAV1, CAV2, CCN1, CCN2, CCNA1, CCNB1, CCND1, CCND2, CCND3, CD44, CDCA7, CDK6, CEACAM6, CFLAR, CHD8, CLDN1, CLDN16, CLDN2, CLIC5, CNMD, CPA4, CREBBP, CRIPTO, CSNK1A1, CSNK1A1L, CSNK1E, CSNK2A1, CSNK2A2, CSNK2B, CTBP1, CTBP2, CTNNB1, CTNNBIP1, CTPS1, CXCL5, CXXC4, DAZL, DDX4, DIAPH3, DKK1, DKK2, DKK3, DKK4, DPPA3, DPPA4, DVL1, DVL2, DVL3, EFHD1, EGLN3, EMP1, ENC1, EP300, EPHB2, EPHB3, ESRRB, FANCA, FAS, FASLG, FGFR1, FOSL1, FOXQ1, FRAT1, FRAT2, FZD1, FZD10, FZD2, FZD3, FZD4, FZD5, FZD6, FZD7, FZD8, FZD9, GABRB3, GAGE12J, GCNT1, GDF3, GDF9, GEMIN4, GSK3B, HES6, HIPK3, HPGD, ID3, IFITM3, IGFBP4, IQGAP2, ITGB8, JAK2, JUN, KITLG, KLF4, KREMEN1, KREMEN2, KRTAP9-2, KRTAP9-4, KRTAP9-8, LEF1, LEFTY2, LGR4, LGR5, LGR6, LIN28A, LIN28B, LRP5, LRP6, MET, MMP10, MMP7, MYC, NANOG, NANOS3, NAV1, NF2, NKD1, NKD2, NLK, NOP16, NOP2, PBK, PHLDA1, PHLDB2, PORCN, POU5F1, PPARD, PPIF, PPP2CA, PPP2R1A, PRDM1, PRDM14, PSG7, PTEN, PYGO1, RHOBTB3, RND3, RNF43, RSPO1, RSPO2, RSPO3, RSPO4, RYK, SEMA5A, SEMA6A, SENP2, SFRP1, SFRP2, SFRP5, SLC1A2, SLC2A3, SLC31A2, SMAD3, SMAD4, SMARCB1, SMC3, SORD, SOX17, SOX2, SOX4, SPINK1, STXBP6, TBX3, TCF7, TCF7L1, TCF7L2, TEAD4, TERF1, TET1, TET2, THY1, TLE1, TLE2, TLE5, TNFRSF10A, TNFRSF10B, TNFSF10, TNKS, TNKS2, TRADD, TRIB2, UGT2B7, UHRF1, USP53, VGLL3, WEE1, WIF1, WNT1, WNT10A, WNT10B, WNT11, WNT16, WNT2, WNT2B, WNT3, WNT3A, WNT4, WNT5A, WNT5B, WNT6, WNT7A, WNT7B, WNT8A, WNT8B, WNT9A, WNT9B, ZBED2, ZFP42, ZIC2, ZIC3, ZNF43, ZNRF3
